Paper: PMC9203933 (part 4 of 5)
Source: Rummagene, which extracts columns of genes from supplementary tables. Genes are given as human symbols even where the study used another organism, and not in the table's order.

Column: NIHMS1794783-supplement-Supplementary_Data_6.xlsx-SMC_caQTL_Lookup_in_GTEx-Unnamed_6
Genes (1148): A1BG, A4GALT, A4GNT, ABHD11, ABHD12, ABHD6, ABRACL, ACBD4, ACBD5, ACCS, ACOT11, ACOX3, ACTG1, ACTR5, ADAM19, ADAMTS7, ADAMTS9, ADAMTSL4, ADARB2, ADCY3, ADCY4, ADCY5, ADGRF4, ADGRF5, ADI1, ADO, ADSS1, AFF1, AGRN, AGT, AGTRAP, AHNAK2, AHRR, AK4, AKR1C1, ALAD, ALCAM, ALDH1L2, ALG1L2, ALKBH5, ALOX12, ANAPC13, ANGEL2, ANK1, ANK3, ANKDD1A, ANKEF1, ANKFY1, ANKRD36C, ANO5, ANTXR2, AP4M1, APCDD1, APMAP, APOL4, APOL5, APOL6, ARFGAP3, ARGLU1, ARHGDIG, ARHGEF19, ARHGEF25, ARHGEF39, ARK2N, ARMC9, ARNT2, ARPC5, ART5, ARVCF, ASAH2, ASAH2B, ASCC1, ASCC3, ASL, ASNSD1, ASPH, ATF1, ATL2, ATOSB, ATP23, ATP2B1, ATP6V1E2, ATP8B3, B3GALT5, B3GAT2, B3GNT2, B4GALT5, B4GAT1, B9D1, BAG5, BAG6, BCAR1, BEAN1, BEGAIN, BEND6, BIN1, BIN3, BKGD, BLVRA, BMP1, BRCA1, BRI3, BRMS1, BSPRY, BST2, BTBD3, BTBD9, BTG3, C11orf24, C11orf52, C17orf107, C19orf53, C1QTNF4, C1QTNF7, C1orf159, C1orf21, C22orf23, C2orf76, C4A, C4B, C5orf63, CA9, CAAP1, CABLES2, CACNB2, CACTIN, CALML3, CALML6, CAMK1D, CAMK2A, CAPG, CAPN11, CAPN2, CAPN8, CAPN9, CAPZB, CARMIL1, CASKIN2, CASQ2, CBR3, CC2D1A, CC2D2A, CCDC107, CCDC13, CCDC175, CCDC200, CCDC25, CCDC30, CCDC32, CCDC50, CCDC6, CCDC71L, CCHCR1, CCN4, CCNB2, CCND2, CD151, CD248, CD47, CDC123, CDC25A, CDC26, CDC42EP4, CDC7, CDH13, CDK14, CDK8, CDYL2, CENPN, CENPO, CENPP, CEP170B, CEP192, CEP41, CEP85, CERS5, CERS6, CFAP57, CFAP91, CFDP1, CGNL1, CHEK1, CHKB, CHLSN, CHMP7, CHODL, CHPT1, CHRFAM7A, CHRNA5, CHRNA7, CHTOP, CIAO1, CIZ1, CKAP2, CKB, CKMT2, CLBA1, CLCN6, CLCNKA, CLDN10, CLDN20, CLEC18A, CLEC18C, CLEC3A, CLHC1, CLIP1, CLK4, CLU, CNGA1, CNNM1, CNOT8, CNPY4, CNRIP1, COA5, COG6, COL24A1, COL6A1, COL6A3, COLQ, COPS3, COPS6, COQ9, COTL1, COX14, COX17, CPE, CPLANE2, CPT1B, CPZ, CRAT, CRCP, CRIPT, CRIPTO, CRLF3, CSGALNACT1, CSPG4, CTNNA3, CTNS, CTSB, CTSF, CTSH, CTSS, CUBN, CWF19L1, CXCR6, CYB561, CYB5D2, CYFIP1, CYFIP2, CYP21A2, CYP27C1, CYP4F11, CYREN, DAAM1, DALRD3, DCAF15, DCP2, DCPS, DDR1, DDT, DDTL, DDX39B, DDX6, DDX60L, DELE1, DGCR2, DGCR6, DHRS1, DHRS4, DHRS4L2, DHX35, DKKL1, DLG5, DNAAF10, DNAAF2, DNAH17, DNAH7, DNAJC18, DNAJC3, DNLZ, DNMBP, DOCK3, DOK3, DR1, DRD4, DSTYK, DTD1, DTD2, DTX4, DTYMK, DYNC1LI1, DYNLT1, DYNLT2B, DYSF, EAPP, EBNA1BP2, ECHDC2, ECHDC3, ECM1, ECM2, ECRG4, EDEM2, EDEM3, EDN2, EEF1AKMT3, EEPD1, EFCAB13, EHBP1, EIF2AK4, EIF2B2, EIF3K, EIF4EBP2, ELMO1, ELMOD3, EMC1, EMILIN3, ENDOG, ENPP5, EOGT, EPB41L4A, EPDR1, EPM2A, EPN2, ERAP2, ERCC3, ERI1, ERV3-1, ERVK3-1, ESPNL, ESYT2, ESYT3, ETV4, EXOC3, EXOSC6, EYA2, F3, FADS1, FADS2, FAIM, FAM107B, FAM229B, FAM234B, FAM47E, FANCA, FAXDC2, FBXL7, FBXO17, FBXO27, FBXO44, FCGR2B, FCGR2C, FDFT1, FERRY3, FGD6, FGF14, FGFR3, FGL2, FHAD1, FHL2, FKBP15, FLCN, FLG, FLII, FLNB, FLOT1, FMO4, FN3KRP, FNDC1, FNDC9, FOXO3B, FTCD, FTSJ3, FUCA1, FYCO1, FYN, GABRB3, GABRR1, GAD1, GALNT13, GALNT15, GAPVD1, GAS7, GBP1, GBP3, GBP7, GCAT, GCDH, GDNF, GEMIN5, GET1, GFPT1, GGCX, GGT7, GHRL, GLI2, GLS, GLT1D1, GM2A, GMPS, GNA12, GNL3, GNRHR, GOLGA8Q, GOLGA8R, GPATCH2L, GPER1, GPR132, GPR135, GPR17, GPR63, GPRC5B, GPSM1, GRHL1, GRHPR, GRIA2, GRID2IP, GRIN2A, GRINA, GRIP2, GSDMD, GSK3B, GSTT2, GSTT2B, GTF2H1, GTPBP10, GUCA1B, GUSB, GXYLT2, H3C6, H6PD, HAPLN3, HAUS2, HDHD3, HDLBP, HEATR5A, HEBP1, HELZ, HEPHL1, HES4, HFE, HFM1, HHATL, HIBCH, HIF3A, HIGD1A, HK2, HLA-A, HLA-B, HLA-C, HLA-DPA1, HLA-DQA1, HLA-DQA2, HLA-DQB1, HLA-DQB2, HLA-DRB1, HLA-DRB5, HLA-E, HLA-F, HLA-G, HLCS, HLF, HMGXB3, HMSD, HNRNPA1L2, HPSE2, HRAS, HRNR, HS6ST3, HSD17B14, HSD17B8, HSP90AB1, HSPB3, HSPB7, HTR1B, HYAL3, IER3, IFI27L2, IFT122, IFT74, IGHMBP2, IL17B, IMMT, ING5, INPP1, INPP5A, INSR, IP6K3, IRX1, ITGA1, ITGBL1, ITIH4, ITM2C, ITPR3, ITSN1, JAG1, JKAMP, JRK, KANSL1, KANSL2, KAT8, KCNC4, KCNJ3, KCTD7, KIAA0513, KIAA1217, KIAA1586, KLHL25, KLHL29, KRT8, KRT80, KYAT3, L3HYPDH, LAMC1, LARGE1, LASP1NB, LBH, LCA5L, LDB3, LDHA, LDHC, LEPROTL1, LGALS3, LHFPL6, LIME1, LITAF, LLGL2, LMF1, LMOD3, LMTK2, LOXL1, LRFN5, LRPAP1, LRRC19, LRRC2, LRRC20, LRRC57, LRRC75B, LRRFIP1, LRRFIP2, LRRIQ3, LRSAM1, LRWD1, LTB4R, LY6G5B, LY75, MACO1, MADD, MAEA, MAFF, MAN2C1, MAP1LC3A, MAP3K2, MAP3K6, MAP9, MAPK9, MAPKAPK3, MARK3, MASTL, MAT2A, MATN3, MBNL2, MBOAT4, MBP, MBTPS1, MC1R, MCC, MCM3AP, MCOLN2, MCOLN3, MDGA1, ME3, MED15, MEF2D, MEOX2, MEST, MET, METRNL, METTL27, MFGE8, MFSD11, MFSD6, MGLL, MICA, MICAL2, MICAL3, MICALL1, MICB, MIER3, MIF, MIIP, MITF, MKKS, MLF2, MLIP, MMAB, MMP16, MMP17, MMS19, MOG, MRAS, MRE11, MRGPRD, MRGPRF, MRI1, MROH6, MRPL14, MRPL21, MRPL35, MRPS10, MRPS21, MRPS7, MSH4, MT1A, MT1X, MTFR1, MTFR1L, MTHFR, MTMR6, MTMR9, MTUS1, MUSTN1, MXRA7, MYH7B, MYL12A, MYO15A, MYOF, NAA60, NAAA, NADK, NAMPT, NAPRT, NBN, NBPF3, NBR1, NCAM1, NCK2, NCOA6, NDE1, NDUFC2, NDUFS5, NEIL2, NEK3, NEK4, NEK8, NELFCD, NEMP2, NET1, NFE2L3, NINJ1, NINJ2, NIPAL1, NLRP1, NME6, NMT1, NOPCHAP1, NOTCH4, NPEPPS, NPIPA1, NPIPA5, NPNT, NPR1, NPR2, NPTX1, NQO2, NR2C1, NRN1L, NRP1, NSMCE4A, NSUN6, NT5DC2, NUCKS1, NUDT14, NUDT4, NUDT7, NUP54, NUP88, NXPE3, OPN4, OR2H2, ORAI2, ORMDL1, OSBPL7, OSCP1, OSGIN2, OXGR1, OXTR, P3H1, PACSIN2, PACSIN3, PAK5, PALD1, PALM2AKAP2, PALM3, PANX1, PARP10, PAX8, PBRM1, PCNX1, PCNX4, PCP4, PCSK1, PCYOX1L, PDGFRB, PDIA5, PDXK, PDZK1IP1, PDZRN3, PEX11G, PFN2, PGM2, PGS1, PHGDH, PHLDB2, PHYHIP, PI15, PI4KA, PIAS1, PIDD1, PIGP, PIGU, PILRA, PILRB, PITHD1, PLA2G15, PLA2G6, PLA2R1, PLAA, PLAAT3, PLAC9, PLCD3, PLCL2, PLD6, PLEC, PLEKHA4, PLEKHH2, PLEKHO2, PLN, PLOD2, PLXNA1, PM20D1, PM20D2, PMS1, PNMA8A, PNPLA2, PNRC2, POLG, POLR1A, POLR2J, POPDC2, POT1, POU2AF3, POU5F1, PPA1, PPEF2, PPIF, PPM1M, PPP1CB, PPP1R16B, PPP1R18, PPP1R3B, PPP2R1B, PPP3CC, PPP5C, PRDM11, PRDM5, PRDM8, PRDX2, PRELID3B, PRIMA1, PRKAR2B, PRKCA, PRMT2, PRMT7, PROB1, PROCA1, PROCR, PRPF4, PRPH2, PRPSAP2, PRR29, PRSS23, PRSS36, PRSS53, PSCA, PSMB9, PSMC3, PSMD5, PSME3IP1, PSMG1, PSORS1C1, PSORS1C2, PSTPIP2, PTGDR, PTPA, PUS3, PYGB, QSOX1, RAB29, RAB31, RAB34, RABEP1, RAD54L2, RAI14, RAP2A, RASA4, RASA4B, RASD2, RBBP9, RBFOX2, RBL2, RBM15B, RBM20, RBM6, RBMXL1, RCAN3, RECQL5, REEP1, REST, RETREG1, RETSAT, REXO2, RFX1, RGS11, RGS14, RGS5, RHBDD2, RHCE, RHD, RHEB, RIMS1, RIN3, RNASEK, RNF112, RNF114, RNF38, RNF39, RNF5, ROBO3, ROPN1B, RPAIN, RPL12, RPL23A, RPL36AL, RPLP2, RPN1, RPRD1A, RPRM, RPRML, RPS16, RPS5, RPS6KC1, RPS6KL1, RPUSD4, RSRC1, RTEL1, RTN1, RTN3, RUBCNL, RUFY4, RYBP, RYR1, S100A1, S100A13, S100A16, S1PR2, SACK1D, SCAND3, SCARA3, SCARB2, SCN4A, SDC1, SDC3, SDK2, SEC11C, SEC22A, SENP6, SENP7, SERPINB8, SERPIND1, SESN3, SETD9, SF3B3, SFTPD, SH3BGR, SH3BGRL3, SH3BP5, SH3RF3, SHMT1, SHOC2, SHOX2, SHPK, SIPA1L1, SIVA1, SKP1, SLC12A8, SLC15A4, SLC16A8, SLC16A9, SLC1A7, SLC20A2, SLC24A3, SLC25A26, SLC28A2, SLC29A1, SLC29A3, SLC2A8, SLC35D4, SLC35F2, SLC36A4, SLC39A10, SLC39A13, SLC41A2, SLC41A3, SLC45A3, SLC47A1, SLC6A16, SLC6A7, SLC7A7, SLC9A8, SLFN5, SMAD5, SMARCD1, SMC5, SMIM19, SMIM26, SMURF2, SMYD4, SNAP25, SNAP29, SNAPIN, SNX19, SOAT1, SOD3, SORBS3, SOWAHB, SOX8, SPAG8, SPATA24, SPATA2L, SPATC1L, SPECC1, SPECC1L, SPG21, SPINK2, SPIRE2, SPON1, SPOUT1, SPTLC3, SPTSSA, SRP14, SRSF10, SSR3, ST8SIA1, STAP2, STEAP3, STIMATE, STING1, STX2, STXBP4, SUGCT, SULT1C2, SUPT6H, SUSD2, SVBP, TACC2, TAF1C, TANC2, TAP1, TAP2, TAPBPL, TBC1D13, TBC1D4, TBCD, TBCK, TBKBP1, TBL1XR1, TCF19, TCF7L2, TDRD5, TEAD2, TEC, TERF2IP, TEX2, TEX26, TFB1M, TGM1, TGOLN2, THBS2, THNSL2, TIAM2, TIGAR, TIGD6, TIPARP, TK2, TLCD1, TLN2, TM4SF1, TMED5, TMEM106A, TMEM108, TMEM120B, TMEM127, TMEM144, TMEM18, TMEM184B, TMEM198, TMEM222, TMEM230, TMEM231, TMEM242, TMEM258, TMEM50A, TMEM50B, TMEM63B, TMEM65, TMEM80, TMEM81, TMEM8B, TMEM94, TNFRSF10A, TNPO2, TNS3, TOGARAM2, TOM1L1, TOR1A, TOR1B, TP53INP2, TPBG, TPCN2, TPM2, TRAP1, TRAPPC12, TRDMT1, TRIM26, TRIM4, TRIOBP, TRMT44, TRMT61A, TSEN2, TSFM, TSPAN3, TSPAN9, TSPYL5, TTC3, TULP2, TVP23B, TXNL1, TYMP, UBE2F, UBE2G1, UBQLNL, UBXN11, UCHL3, UGGT2, UMPS, UPB1, UPK3B, URGCP, USP18, USP36, VAMP1, VANGL1, VARS2, VASH1, VAT1L, VIM, VPS36, VPS39, VWA5A, WASF3, WDR31, WDR37, WDR5, WDR6, WDR7, WDR86, WDR91, WFIKKN2, WNT9A, WRAP73, WWOX, XRCC3, XYLT1, YBX1, YTHDC2, ZBTB10, ZBTB47, ZC3H3, ZCCHC10, ZCCHC14, ZCCHC24, ZDHHC7, ZFAND2A, ZFHX4, ZFP30, ZFP57, ZFYVE19, ZFYVE21, ZKSCAN1, ZMAT4, ZNF100, ZNF107, ZNF117, ZNF208, ZNF232, ZNF257, ZNF273, ZNF286A, ZNF304, ZNF320, ZNF329, ZNF334, ZNF391, ZNF429, ZNF443, ZNF468, ZNF488, ZNF493, ZNF497, ZNF550, ZNF568, ZNF569, ZNF573, ZNF585B, ZNF589, ZNF597, ZNF607, ZNF613, ZNF626, ZNF641, ZNF649, ZNF676, ZNF708, ZNF709, ZNF732, ZNF736, ZNF793, ZNF837, ZNF875, ZNF90, ZNF93, ZNF98, ZNHIT6, ZNRF3, ZP3, ZSCAN21, ZSCAN23, ZZEF1

Column: NIHMS1794783-supplement-Supplementary_Data_6.xlsx-SMC_caQTL_Lookup_in_GTEx-Unnamed_7
Genes (1151): A1BG, A4GALT, A4GNT, ABHD11, ABHD12, ABHD6, ABRACL, ACBD4, ACBD5, ACCS, ACOT11, ACOX3, ACTG1, ACTR5, ADAM19, ADAMTS7, ADAMTS9, ADAMTSL4, ADARB2, ADCY3, ADCY4, ADCY5, ADGRF4, ADGRF5, ADI1, ADO, ADSS1, AFF1, AGRN, AGT, AGTRAP, AHNAK2, AHRR, AK4, AKR1C1, ALAD, ALCAM, ALDH1L2, ALG1L2, ALKBH5, ALOX12, ANAPC13, ANGEL2, ANK1, ANK3, ANKDD1A, ANKEF1, ANKFY1, ANKRD36C, ANO5, ANTXR2, AP4M1, APCDD1, APMAP, APOL4, APOL5, APOL6, ARFGAP3, ARGLU1, ARHGDIG, ARHGEF19, ARHGEF25, ARHGEF39, ARK2N, ARMC9, ARNT2, ARPC5, ART5, ARVCF, ASAH2, ASAH2B, ASCC1, ASCC3, ASL, ASNSD1, ASPH, ATF1, ATL2, ATOSB, ATP23, ATP2B1, ATP6V1E2, ATP8B3, B3GALT5, B3GAT2, B3GNT2, B4GALT5, B4GAT1, B9D1, BAG5, BAG6, BCAR1, BEAN1, BEGAIN, BEND6, BIN1, BIN3, BKGD, BLVRA, BMP1, BRCA1, BRI3, BRMS1, BSPRY, BST2, BTBD3, BTBD9, BTG3, C11orf24, C11orf52, C17orf107, C19orf53, C1QTNF4, C1QTNF7, C1orf159, C1orf21, C22orf23, C2orf76, C4A, C4B, C5orf63, CA9, CAAP1, CABLES2, CACNB2, CACTIN, CALML3, CALML6, CAMK1D, CAMK2A, CAPG, CAPN11, CAPN2, CAPN8, CAPN9, CAPZB, CARMIL1, CASKIN2, CASQ2, CBR3, CC2D1A, CC2D2A, CCDC107, CCDC13, CCDC175, CCDC194, CCDC200, CCDC25, CCDC30, CCDC32, CCDC50, CCDC6, CCDC71L, CCHCR1, CCN4, CCNB2, CCND2, CD151, CD248, CD47, CDC123, CDC25A, CDC26, CDC42EP4, CDC7, CDH13, CDK14, CDK8, CDYL2, CENPN, CENPO, CENPP, CEP170B, CEP192, CEP41, CEP85, CERS5, CERS6, CFAP57, CFAP91, CFDP1, CGNL1, CHEK1, CHKB, CHLSN, CHMP7, CHODL, CHPT1, CHRFAM7A, CHRNA5, CHRNA7, CHTOP, CIAO1, CIZ1, CKAP2, CKB, CKMT2, CLBA1, CLCN6, CLCNKA, CLDN10, CLDN20, CLEC18A, CLEC18C, CLEC3A, CLHC1, CLIP1, CLK4, CLU, CNGA1, CNNM1, CNOT8, CNPY4, CNRIP1, COA5, COG6, COL24A1, COL6A1, COL6A3, COLQ, COPS3, COPS6, COQ9, COTL1, COX14, COX17, CPE, CPLANE2, CPT1B, CPZ, CRAT, CRCP, CRIPT, CRIPTO, CRLF3, CSGALNACT1, CSPG4, CTNNA3, CTNS, CTSB, CTSF, CTSH, CTSS, CUBN, CWF19L1, CXCR6, CYB561, CYB5D2, CYFIP1, CYFIP2, CYP21A2, CYP27C1, CYP4F11, CYREN, DAAM1, DALRD3, DCAF15, DCP2, DCPS, DDR1, DDT, DDTL, DDX39B, DDX6, DDX60L, DELE1, DGCR2, DGCR6, DHRS1, DHRS4, DHRS4L2, DHX35, DKKL1, DLG5, DNAAF10, DNAAF2, DNAH17, DNAH7, DNAJC18, DNAJC3, DNLZ, DNMBP, DOCK3, DOK3, DR1, DRD4, DSTYK, DTD1, DTD2, DTX4, DTYMK, DYNC1LI1, DYNLT1, DYNLT2B, DYSF, EAPP, EBNA1BP2, ECHDC2, ECHDC3, ECM1, ECM2, ECRG4, EDEM2, EDEM3, EDN2, EEF1AKMT3, EEPD1, EFCAB13, EHBP1, EIF2AK4, EIF2B2, EIF3K, EIF4EBP2, ELMO1, ELMOD3, EMC1, EMILIN3, ENDOG, ENPP5, EOGT, EPB41L4A, EPDR1, EPM2A, EPN2, ERAP2, ERCC3, ERI1, ERV3-1, ERVK3-1, ESPNL, ESYT2, ESYT3, ETV4, EXOC3, EXOSC6, EYA2, F3, FADS1, FADS2, FAIM, FAM107B, FAM229B, FAM234B, FAM47E, FANCA, FAXDC2, FBXL7, FBXO17, FBXO27, FBXO44, FCGR2B, FDFT1, FERRY3, FGD6, FGF14, FGFR3, FGL2, FHAD1, FHL2, FKBP15, FLCN, FLG, FLII, FLNB, FLOT1, FMO4, FN3KRP, FNDC1, FNDC9, FOXO3B, FTCD, FTSJ3, FUCA1, FYCO1, FYN, GABRB3, GABRR1, GAD1, GALNT13, GALNT15, GAPVD1, GAS7, GBP1, GBP3, GBP7, GCAT, GCDH, GDNF, GEMIN5, GET1, GFPT1, GGCX, GGT7, GHRL, GLI2, GLS, GLT1D1, GM2A, GMPS, GNA12, GNL3, GNRHR, GOLGA8Q, GOLGA8R, GPATCH2L, GPER1, GPR132, GPR135, GPR17, GPR63, GPRC5B, GPSM1, GRHL1, GRHPR, GRIA2, GRID2IP, GRIN2A, GRINA, GRIP2, GSDMD, GSK3B, GSTT2, GSTT2B, GTF2H1, GTPBP10, GUCA1B, GUSB, GXYLT2, H3C6, H6PD, HAPLN3, HAUS2, HDHD3, HDLBP, HEATR5A, HEBP1, HELZ, HEPHL1, HES4, HFE, HFM1, HHATL, HIBCH, HIF3A, HIGD1A, HK2, HLA-A, HLA-B, HLA-C, HLA-DPA1, HLA-DQA1, HLA-DQA2, HLA-DQB1, HLA-DQB2, HLA-DRB1, HLA-DRB5, HLA-E, HLA-F, HLA-G, HLCS, HLF, HMGXB3, HMSD, HNRNPA1L2, HPSE2, HRAS, HRNR, HS6ST3, HSD17B14, HSD17B8, HSP90AB1, HSPB3, HSPB7, HTR1B, HYAL3, IER3, IFI27L2, IFT122, IFT74, IGHMBP2, IL17B, IMMT, ING5, INPP1, INPP5A, INSR, IP6K3, IRX1, ITGA1, ITGBL1, ITIH4, ITM2C, ITPR3, ITSN1, JAG1, JKAMP, JRK, KANSL1, KANSL2, KAT8, KCNC4, KCNJ3, KCTD7, KIAA0513, KIAA1217, KIAA1586, KLHL25, KLHL29, KRT8, KRT80, KYAT3, L3HYPDH, LAMC1, LARGE1, LASP1NB, LBH, LCA5L, LDB3, LDHA, LDHC, LEPROTL1, LGALS3, LHFPL6, LIME1, LITAF, LLGL2, LMF1, LMOD3, LMTK2, LOC441239, LOXL1, LRFN5, LRPAP1, LRRC19, LRRC2, LRRC20, LRRC57, LRRC75B, LRRFIP1, LRRFIP2, LRRIQ3, LRSAM1, LRWD1, LTB4R, LY6G5B, LY75, MACO1, MADD, MAEA, MAFF, MAN2C1, MAP1LC3A, MAP3K2, MAP3K6, MAP9, MAPK9, MAPKAPK3, MARK3, MASTL, MAT2A, MATN3, MBNL2, MBOAT4, MBP, MBTPS1, MC1R, MCC, MCM3AP, MCOLN2, MCOLN3, MDGA1, ME3, MED15, MEF2D, MEOX2, MEST, MET, METRNL, METTL27, MFGE8, MFSD11, MFSD6, MGLL, MICA, MICAL2, MICAL3, MICALL1, MICB, MIER3, MIF, MIIP, MITF, MKKS, MLF2, MLIP, MMAB, MMP16, MMP17, MMS19, MOG, MRAS, MRE11, MRGPRD, MRGPRF, MRI1, MROH6, MRPL14, MRPL21, MRPL35, MRPS10, MRPS21, MRPS7, MSH4, MT1A, MT1X, MTARC1, MTFR1, MTFR1L, MTHFR, MTMR6, MTMR9, MTUS1, MUSTN1, MXRA7, MYH7B, MYL12A, MYMX, MYO15A, MYOF, NAA60, NAAA, NADK, NAMPT, NAPRT, NBN, NBPF3, NBR1, NCAM1, NCK2, NCOA6, NDE1, NDUFC2, NDUFS5, NEIL2, NEK3, NEK4, NEK8, NELFCD, NEMP2, NET1, NFE2L3, NINJ1, NINJ2, NIPAL1, NLRP1, NME6, NMT1, NOPCHAP1, NOTCH4, NPEPPS, NPIPA1, NPIPA5, NPNT, NPR1, NPR2, NPTX1, NQO2, NR2C1, NRN1L, NRP1, NSMCE4A, NSUN6, NT5DC2, NUCKS1, NUDT14, NUDT4, NUDT7, NUP54, NUP88, NXPE3, OPN4, OR2H2, ORAI2, ORMDL1, OSBPL7, OSCP1, OSGIN2, OXGR1, OXTR, P3H1, PACSIN2, PACSIN3, PAK5, PALD1, PALM3, PANX1, PARP10, PAX8, PBRM1, PCNX1, PCNX4, PCP4, PCSK1, PCYOX1L, PDGFRB, PDIA5, PDXK, PDZK1IP1, PDZRN3, PEX11G, PFN2, PGM2, PGS1, PHGDH, PHLDB2, PHYHIP, PI15, PI4KA, PIAS1, PIDD1, PIGP, PIGU, PILRA, PILRB, PITHD1, PLA2G15, PLA2G6, PLA2R1, PLAA, PLAAT3, PLAC9, PLCD3, PLCL2, PLD6, PLEC, PLEKHA4, PLEKHH2, PLEKHO2, PLN, PLOD2, PLXNA1, PM20D1, PM20D2, PMS1, PNMA8A, PNMA8C, PNPLA2, PNRC2, POLG, POLR1A, POLR2J, POPDC2, POT1, POU2AF3, POU5F1, PPA1, PPEF2, PPIF, PPM1M, PPP1CB, PPP1R16B, PPP1R18, PPP1R3B, PPP2R1B, PPP3CC, PPP5C, PRDM11, PRDM5, PRDM8, PRDX2, PRELID3B, PRIMA1, PRKAR2B, PRKCA, PRMT2, PRMT7, PROB1, PROCA1, PROCR, PRPF4, PRPH2, PRPSAP2, PRR29, PRSS23, PRSS36, PRSS53, PSCA, PSMB9, PSMC3, PSMD5, PSME3IP1, PSMG1, PSORS1C1, PSORS1C2, PSTPIP2, PTGDR, PTPA, PUS3, PYGB, QSOX1, RAB29, RAB31, RAB34, RABEP1, RAD54L2, RAI14, RAP2A, RASA4, RASA4B, RASD2, RBBP9, RBFOX2, RBL2, RBM15B, RBM20, RBM6, RBMXL1, RCAN3, RECQL5, REEP1, REST, RETREG1, RETSAT, REXO2, RFX1, RGS11, RGS14, RGS5, RHBDD2, RHCE, RHD, RHEB, RIMS1, RIN3, RNASEK, RNF112, RNF114, RNF38, RNF39, RNF5, ROBO3, ROPN1B, RPAIN, RPL12, RPL23A, RPL36AL, RPLP2, RPN1, RPRD1A, RPRM, RPRML, RPS16, RPS5, RPS6KC1, RPS6KL1, RPUSD4, RSRC1, RTEL1, RTN1, RTN3, RUBCNL, RUFY4, RYBP, RYR1, S100A1, S100A13, S100A16, S1PR2, SACK1D, SCAND3, SCARA3, SCARB2, SCN4A, SDC1, SDC3, SDK2, SEC11C, SEC22A, SENP6, SENP7, SEPTIN7, SERPINB8, SERPIND1, SESN3, SETD9, SF3B3, SFTPD, SH3BGR, SH3BGRL3, SH3BP5, SH3RF3, SHMT1, SHOC2, SHOX2, SHPK, SIPA1L1, SIVA1, SKP1, SLC12A8, SLC15A4, SLC16A8, SLC16A9, SLC1A7, SLC20A2, SLC24A3, SLC25A26, SLC28A2, SLC29A1, SLC29A3, SLC2A8, SLC35D4, SLC35F2, SLC36A4, SLC39A10, SLC39A13, SLC41A2, SLC41A3, SLC45A3, SLC47A1, SLC6A16, SLC6A7, SLC7A7, SLC9A8, SLFN5, SMAD5, SMARCD1, SMC5, SMIM19, SMIM26, SMURF2, SMYD4, SNAP25, SNAP29, SNAPIN, SNX19, SOAT1, SOD3, SORBS3, SOWAHB, SOX8, SPAG8, SPATA24, SPATA2L, SPATC1L, SPECC1, SPECC1L, SPG21, SPINK2, SPIRE2, SPON1, SPOUT1, SPTLC3, SPTSSA, SRP14, SRSF10, SSR3, ST8SIA1, STAP2, STEAP3, STIMATE, STING1, STX2, STXBP4, SUGCT, SULT1C2, SUPT6H, SUSD2, SVBP, TACC2, TAF1C, TANC2, TAP1, TAP2, TAPBPL, TBC1D13, TBC1D4, TBCD, TBCK, TBKBP1, TBL1XR1, TCF19, TCF7L2, TDRD5, TEAD2, TEC, TERF2IP, TEX2, TEX26, TFB1M, TGM1, TGOLN2, THBS2, THNSL2, TIAM2, TIGAR, TIGD6, TIPARP, TK2, TLCD1, TLN2, TM4SF1, TMED5, TMEM106A, TMEM108, TMEM120B, TMEM127, TMEM144, TMEM18, TMEM184B, TMEM198, TMEM222, TMEM230, TMEM231, TMEM242, TMEM258, TMEM50A, TMEM50B, TMEM63B, TMEM65, TMEM80, TMEM81, TMEM8B, TMEM94, TNFRSF10A, TNPO2, TNS3, TOGARAM2, TOM1L1, TOR1A, TOR1B, TP53INP2, TPBG, TPCN2, TPM2, TRAP1, TRAPPC12, TRDMT1, TRIM26, TRIM4, TRIOBP, TRMT44, TRMT61A, TSEN2, TSFM, TSPAN3, TSPAN9, TSPYL5, TTC3, TULP2, TVP23B, TXNL1, TYMP, UBE2F, UBE2G1, UBQLNL, UBXN11, UCHL3, UGGT2, UMPS, UPB1, UPK3B, URGCP, USP18, USP36, VAMP1, VANGL1, VARS2, VASH1, VAT1L, VIM, VPS36, VPS39, VWA5A, WASF3, WDR31, WDR37, WDR5, WDR6, WDR7, WDR86, WDR91, WFIKKN2, WNT9A, WRAP73, WWOX, XRCC3, XYLT1, YBX1, YTHDC2, ZBTB10, ZBTB47, ZC3H3, ZCCHC10, ZCCHC14, ZCCHC24, ZDHHC7, ZFAND2A, ZFHX4, ZFP30, ZFP57, ZFYVE19, ZFYVE21, ZKSCAN1, ZMAT4, ZNF100, ZNF107, ZNF208, ZNF232, ZNF257, ZNF273, ZNF286A, ZNF304, ZNF320, ZNF329, ZNF334, ZNF391, ZNF429, ZNF443, ZNF468, ZNF488, ZNF493, ZNF497, ZNF550, ZNF568, ZNF569, ZNF573, ZNF585B, ZNF589, ZNF597, ZNF607, ZNF613, ZNF626, ZNF641, ZNF649, ZNF676, ZNF708, ZNF709, ZNF732, ZNF736, ZNF793, ZNF837, ZNF875, ZNF90, ZNF93, ZNF98, ZNHIT6, ZNRF3, ZP3, ZSCAN21, ZSCAN23, ZZEF1

Column: NIHMS1794783-supplement-Supplementary_Data_6.xlsx-Macrophage_caQTLs-Unnamed_37
Genes (782): ABCA1, ABCA7, ABCB4, ABCD4, ABCG1, ABHD2, ABLIM2, ABRACL, ABTB1, ACAA1, ACAP2, ACE, ACMSD, ACP3, ACTB, ACTL7B, ACTR5, ACTRT2, ADAMDEC1, ADAMTS12, ADAMTS14, ADAP1, ADCY3, ADCY4, ADCY8, ADGRL4, ADORA3, ADRB2, AFF1, AGPAT2, AGR3, AHCTF1, AK3, AKAP13, AKR1E2, AKT3, ALCAM, ALDH3A2, ALDH8A1, ALPI, AMZ2, ANG, ANK3, ANKDD1A, ANKRD33, ANKRD53, AOX1, AP2B1, APOL4, APPL2, ARGLU1, ARHGAP31, ARHGEF11, ARID3A, ARID5B, ARMC3, ARRB1, ART3, ART5, ASB1, ASGR2, ASIC2, ASTN2, ATF7IP, ATG16L1, ATP10D, ATP2C2, ATP5MC1, ATP6V1G1, AUH, B3GALNT1, BACH2, BAIAP2, BAZ2B, BBX, BCAT1, BCKDHA, BCL2, BCL2L11, BEGAIN, BHLHA9, BHLHE41, BICD1, BIN1, BLZF1, BMERB1, BTBD10, C10orf105, C16orf89, C2orf76, C7orf33, CAB39, CABYR, CALM3, CAPN2, CAPN8, CAPZA2, CAPZB, CARMIL1, CARMIL3, CARTPT, CBLB, CCDC30, CCDC50, CCDC66, CCDC8, CCIN, CCL1, CCS, CD164, CD248, CD300H, CD300LG, CD34, CD8B2, CDC42BPA, CDCA7L, CDK5R1, CDKN1B, CDS2, CDYL, CFAP299, CFAP90, CHI3L2, CHMP6, CHPT1, CHRNA3, CHST13, CIMAP1D, CIST1, CIZ1, CLDN23, CLN6, CLPB, CMKLR1, COG6, COL23A1, COL26A1, COMMD10, COMMD9, COX20, COX8A, CP, CPM, CPNE2, CPNE3, CPO, CPQ, CRCP, CREG1, CRIP3, CRISPLD2, CROCC, CRTC1, CRY2, CSF1R, CSGALNACT1, CSGALNACT2, CSNK2A3, CSRP1, CST3, CST7, CSTA, CTAGE1, CTC1, CTNNB1, CTSC, CTSK, CUBN, CXCL1, CXCL12, CYP19A1, CYP2S1, CYP4F12, CYTIP, DAGLB, DAPK1, DAW1, DCBLD1, DCD, DDB2, DDX11, DDX43, DDX6, DHRS3, DLGAP1, DMXL2, DNAAF9, DNAH7, DNAJC12, DNAJC15, DNTTIP2, DOCK10, DOCK9, DOP1B, DPEP1, DTNBP1, DUSP1, DUSP29, E2F3, EDDM3A, EEF1B2, EEPD1, EFCAB6, EFHD2, EFR3A, ELF2, ELOA, EME2, EML2, ENPP2, ENPP6, ENTPD1, EPHB1, EPHB4, EPS8, ERAP1, ERCC8, ERICH1, ERLN, ETS2, ETV5, EVI5, EXO1, FAM107B, FAM117B, FAM177A1, FAM20C, FAM220A, FAM234B, FAM241A, FAM3C, FAM76B, FAM89A, FAM8A1, FAR2, FBN2, FBXO27, FBXO31, FBXO7, FCAR, FCHO1, FDFT1, FGGY, FHIP1A, FIRRM, FKBP15, FOS, FOXP2, FTO, FZD1, GAD1, GALNT10, GAP43, GAS7, GBA3, GBP1, GCOM1, GFI1B, GGTLC2, GIMAP6, GLB1L, GLB1L3, GM2A, GNA12, GNA15, GNAQ, GNG10, GNGT2, GNLY, GOT1, GP2, GPX3, GRAMD4, GRHPR, GSDMA, GSDMD, GSDME, GSTA4, GSX1, GTPBP4, H1-7, H4C8, HDAC9, HDDC3, HELB, HELZ2, HES4, HHIPL1, HHIPL2, HHLA2, HLA-A, HLA-B, HLA-C, HLA-DPA1, HLA-DQA1, HLA-DQB1, HLA-DRA, HLA-DRB1, HLA-E, HLA-F, HMGA1, HNRNPA1L2, HNRNPA3, HNRNPM, HOPX, HP1BP3, HS3ST1, HS6ST1, HSPB1, HTATIP2, HTRA4, ICAM4, IDO2, IER5, IFNK, IFT56, IL15RA, IL1B, IL4I1, IL7, INO80D, INPP4A, INPP5D, IPCEF1, IPO7, IQGAP3, IRF2BP2, ISG20, ISM2, ITM2B, JARID2, JAZF1, JPH2, JUP, KANK1, KAZN, KBTBD2, KCNE3, KCNIP2, KCNJ11, KCNMA1, KCNMB1, KCTD9, KDM4C, KDM7A, KIF16B, KIF5B, KLF13, KLF4, KLF5, KLF9, KLHL8, KMT5A, KPNA3, KRT80, KSR1, LAPTM4B, LBH, LBR, LDHC, LENG1, LEPR, LFNG, LGALS2, LGALS7, LGMN, LHFPL2, LHPP, LIPA, LMCD1, LMNB1, LPIN2, LRRC19, LRRC20, LRRC8B, LTBP2, LUZP1, LYPD3, MAF, MAMDC2, MAML1, MAN1A2, MAP3K8, MAP3K9, MAPK9, MAPKAPK2, MAPRE1, MARCO, MAT2B, MB, MBP, MCOLN2, MDGA1, ME2, ME3, MEAK7, MEF2D, MEIS3, MEPCE, MERTK, METRNL, METTL21C, MFN2, MGAT5, MKNK1, MLNR, MOCS2, MOGAT1, MPPED2, MPV17L, MRO, MRPL3, MS4A3, MSR1, MTERF2, MTFR1, MTHFD1, MTHFD2, MTIF3, MTMR9, MTSS1, MYCBP2, MYH13, MYLIP, MYO1D, MYO1E, MYOF, MYOM1, MYOZ2, N4BP1, NAA60, NAPB, NBPF3, NCBP1, NCOR2, NEK10, NEK6, NFE2L3, NGF, NINJ2, NIPSNAP3B, NKAIN1, NKX1-1, NMT2, NMUR1, NNMT, NOAZFP, NOP56, NPAS3, NR6A1, NRROS, NRXN3, NSFL1C, NT5C3B, NT5DC2, NTM, NUB1, NUDT5, NUP160, NUP42, NXPH1, NXPH2, NYNRIN, OAZ1, ODF4, OPRM1, OR1D5, OR2V1, OR3A2, OR5H15, OR8B2, OR8D2, OSGIN1, OTUB1, OXA1L, PACSIN2, PAG1, PALLD, PAX8, PCDHGC5, PCED1B, PCIF1, PCYOX1L, PCYT1A, PDGFC, PDK1, PEG3, PEX6, PGCKA1, PGM2, PHLDA1, PHTF2, PHYHIP, PIAS1, PICALM, PIEZO1, PIGH, PIGP, PIGR, PIM3, PITPNA, PLAGL1, PLEKHO2, PLOD1, PLS1, PLXDC2, PLXNA1, PM20D1, PMP22, PNMA8A, PNMA8B, PNPLA3, POGLUT2, POMC, PPFIBP2, PPP4R4, PPP6R2, PPT1, PRDM1, PRF1, PRKCB, PRND, PROB1, PRORP, PRPF8, PRR15, PRR18, PRR5L, PRSS36, PSEN1, PSMC3, PSMC3IP, PSMD3, PSMF1, PSORS1C1, PTCHD4, PTGER4, PTGR3, PTGS2, PTK2B, PTPN1, PTPRE, PUS1, RAB2A, RAB4A, RAD18, RAP1A, RAP2B, RAPGEF1, RARRES1, RARS1, RASA3, RASGEF1C, RASSF2, RASSF6, RBM47, RCSD1, RCVRN, RECQL5, REX1BD, RFC3, RFK, RFX8, RGCC, RGMA, RHBDF2, RHOB, RIC3, RIN2, RIN3, RIOK1, RNASE1, RNASET2, RNF144B, RNF146, RNF150, RNF187, RNF213, RNF24, RNLS, ROPN1B, RPA2, RPF2, RPGRIP1, RPH3AL, RPL13, RPL17, RPL26L1, RPL9, RPS16, RPS6KA1, RPTN, RRP12, RSPH4A, RSU1, RUFY1, RYBP, RYR1, S100A14, SACK1A, SAMD4A, SATB1, SAXO6, SCCPDH, SCFD2, SCIMP, SCLT1, SCN4A, SCRG1, SEPTIN9, SERBP1, SERPINA2, SERPINE1, SERPINF1, SETMAR, SF3B1, SFMBT2, SFT2D3, SFTPD, SFXN3, SH3GL3, SH3GLB2, SH3PXD2B, SH3RF2, SIDT2, SIGLEC10, SLC14A1, SLC19A1, SLC22A31, SLC22A5, SLC24A4, SLC25A33, SLC2A5, SLC36A3, SLC43A2, SLC46A3, SLC4A7, SLC66A1, SLC66A2, SLC7A13, SMAP1, SMCO1, SMIM20, SMIM26, SMIM3, SMU1, SMYD2, SMYD3, SNAI3, SNX20, SNX29, SNX8, SNX9, SOAT2, SOCS5, SORCS1, SPAG1, SPATA2L, SPG7, SPMIP3, SRC, SRGN, SRPK2, SSPN, SSTR2, SSX2IP, ST3GAL6, ST6GAL1, STAT4, STK32C, STRA8, SUFU, SULF2, SULT4A1, SUPT4H1, SUSD1, SV2B, SVEP1, SYCN, SYK, SYNJ2, TAB2, TACC3, TACR2, TAF1C, TAPT1, TARS1, TBC1D1, TBC1D14, TBC1D2B, TBC1D8, TCP11L1, TDG, TECR, TENT5C, TESC, TESMIN, TFCP2, TGFBI, THNSL2, THSD7A, THUMPD3, TIAM1, TM4SF1, TMC7, TMCC2, TMEM100, TMEM120A, TMEM163, TMEM215, TMEM229B, TMEM242, TMEM245, TMEM250, TMEM270, TMEM52B, TNFAIP8, TNFRSF21, TNFSF13B, TNS3, TP53INP2, TPCN2, TRAF3IP2, TRAK1, TREH, TREML2, TREML4, TRIM26, TRIM42, TRIM9, TRMT10B, TRMT11, TRPC6, TSPAN14, TTC7B, TUT7, TXK, TXNL4A, TYW2, UBA6, UBAP1, UBASH3B, UNC13D, UPK3B, UPP1, UQCC6, UVSSA, VANGL1, VASH1, VIPR1, VNN2, VPS28, WDFY4, WDR1, WDSUB1, WEE1, WNT11, WNT5B, XPO6, XRRA1, YBEY, ZBED11, ZBTB38, ZC3H12C, ZC3H4, ZC3H7A, ZDHHC14, ZDHHC22, ZFYVE28, ZNF200, ZNF215, ZNF276, ZNF33B, ZNF429, ZNF600, ZNF608, ZNF697, ZNF730, ZNF750, ZNF787, ZSCAN10

Column: NIHMS1794783-supplement-Supplementary_Data_6.xlsx-Macrophage_caQTLs-Unnamed_38
Genes (783): ABCA1, ABCA7, ABCB4, ABCD4, ABCG1, ABHD2, ABLIM2, ABRACL, ABTB1, ACAA1, ACAP2, ACE, ACMSD, ACP3, ACTB, ACTL7B, ACTR5, ACTRT2, ADAMDEC1, ADAMTS12, ADAMTS14, ADAP1, ADCY3, ADCY4, ADCY8, ADGRL4, ADORA3, ADRB2, AFF1, AGPAT2, AGR3, AHCTF1, AK3, AKAP13, AKR1E2, AKT3, ALCAM, ALDH3A2, ALDH8A1, ALPI, AMZ2, ANG, ANK3, ANKDD1A, ANKRD33, ANKRD53, AOX1, AP2B1, APOL4, APPL2, ARGLU1, ARHGAP31, ARHGEF11, ARID3A, ARID5B, ARMC3, ARRB1, ART3, ART5, ASB1, ASGR2, ASIC2, ASTN2, ATF7IP, ATG16L1, ATP10D, ATP2C2, ATP5MC1, ATP6V1G1, AUH, B3GALNT1, BACH2, BAIAP2, BAZ2B, BBX, BCAT1, BCKDHA, BCL2, BCL2L11, BEGAIN, BHLHA9, BHLHE41, BICD1, BIN1, BLZF1, BMERB1, BTBD10, C10orf105, C16orf89, C2orf76, C7orf33, CAB39, CABYR, CALM3, CAPN2, CAPN8, CAPZA2, CAPZB, CARMIL1, CARMIL3, CARTPT, CBLB, CCDC30, CCDC50, CCDC66, CCDC8, CCIN, CCL1, CCS, CD164, CD248, CD300H, CD300LG, CD34, CD8B2, CDC42BPA, CDCA7L, CDK5R1, CDKN1B, CDS2, CDYL, CFAP299, CFAP90, CHI3L2, CHMP6, CHPT1, CHRNA3, CHST13, CIMAP1D, CIZ1, CLDN23, CLN6, CLPB, CMKLR1, COG6, COL23A1, COL26A1, COMMD10, COMMD9, COX20, COX8A, CP, CPM, CPNE2, CPNE3, CPO, CPQ, CRCP, CREG1, CRIP3, CRISPLD2, CROCC, CRTC1, CRY2, CSF1R, CSGALNACT1, CSGALNACT2, CSNK2A3, CSRP1, CST3, CST7, CSTA, CTAGE1, CTC1, CTNNB1, CTSC, CTSK, CUBN, CXCL1, CXCL12, CYP19A1, CYP2B6, CYP2S1, CYP4F12, CYTIP, DAGLB, DAPK1, DAW1, DCBLD1, DCD, DDB2, DDX11, DDX43, DDX6, DHRS3, DLGAP1, DMXL2, DNAAF9, DNAH7, DNAJC12, DNAJC15, DNTTIP2, DOCK10, DOCK9, DOP1B, DPEP1, DTNBP1, DUSP1, DUSP29, E2F3, EDDM3A, EEF1B2, EEPD1, EFCAB6, EFHD2, EFR3A, ELF2, ELOA, EME2, EML2, ENPP2, ENPP6, ENTPD1, EPHB1, EPHB4, EPS8, ERAP1, ERCC8, ERICH1, ERLN, ETS2, ETV5, EVI5, EXO1, FAM107B, FAM117B, FAM177A1, FAM20C, FAM220A, FAM234B, FAM241A, FAM3C, FAM76B, FAM89A, FAM8A1, FAR2, FBN2, FBXO27, FBXO31, FBXO7, FCAR, FCHO1, FDFT1, FGGY, FHIP1A, FIRRM, FKBP15, FOS, FOXP2, FTO, FZD1, GAD1, GALNT10, GAP43, GAS7, GBA3, GBP1, GCOM1, GFI1B, GGTLC2, GIMAP6, GLB1L, GLB1L3, GM2A, GNA12, GNA15, GNAQ, GNG10, GNGT2, GNLY, GOT1, GP2, GPX3, GRAMD4, GRHPR, GSDMA, GSDMD, GSDME, GSTA4, GSX1, GTPBP4, H1-7, H4C8, HDAC9, HDDC3, HELB, HELZ2, HES4, HHIPL1, HHIPL2, HHLA2, HLA-A, HLA-B, HLA-C, HLA-DPA1, HLA-DQA1, HLA-DQB1, HLA-DRA, HLA-DRB1, HLA-E, HLA-F, HMGA1, HNRNPA1L2, HNRNPA3, HNRNPM, HOPX, HP1BP3, HS3ST1, HS6ST1, HSPB1, HTATIP2, HTRA4, ICAM4, IDO2, IER5, IFNK, IFT56, IL15RA, IL1B, IL4I1, IL7, INO80D, INPP4A, INPP5D, IPCEF1, IPO7, IQGAP3, IRF2BP2, ISG20, ISM2, ITM2B, JARID2, JAZF1, JPH2, JUP, KANK1, KAZN, KBTBD2, KCNE3, KCNIP2, KCNJ11, KCNMA1, KCNMB1, KCTD9, KDM4C, KDM7A, KIF16B, KIF5B, KLF13, KLF4, KLF5, KLF9, KLHL8, KMT5A, KPNA3, KRT80, KSR1, LAPTM4B, LBH, LBR, LDHC, LENG1, LEPR, LFNG, LGALS2, LGALS7, LGMN, LHFPL2, LHPP, LIPA, LMCD1, LMNB1, LPIN2, LRRC19, LRRC20, LRRC8B, LTBP2, LUZP1, LYPD3, MAF, MAMDC2, MAML1, MAN1A2, MAP3K8, MAP3K9, MAPK9, MAPKAPK2, MAPRE1, MARCO, MAT2B, MB, MBP, MCOLN2, MDGA1, ME2, ME3, MEAK7, MEF2D, MEIS3, MEPCE, MERTK, METRNL, METTL21C, MFN2, MGAT5, MKNK1, MLNR, MOCS2, MOGAT1, MPPED2, MPV17L, MRO, MRPL3, MS4A3, MSR1, MTERF2, MTFR1, MTHFD1, MTHFD2, MTIF3, MTMR9, MTSS1, MYCBP2, MYH13, MYLIP, MYO18A, MYO1D, MYO1E, MYOF, MYOM1, MYOZ2, N4BP1, NAA60, NAPB, NBPF3, NCBP1, NCOR2, NEK10, NEK6, NFE2L3, NGF, NINJ2, NIPSNAP3B, NKAIN1, NKX1-1, NMT2, NMUR1, NNMT, NOAZFP, NOP56, NPAS3, NR6A1, NRROS, NRXN3, NSFL1C, NT5C3B, NT5DC2, NTM, NUB1, NUDT5, NUP160, NUP42, NXPH1, NXPH2, NYNRIN, OAZ1, ODF4, OPRM1, OR1D5, OR2V1, OR3A2, OR5H15, OR8B2, OR8D2, OSGIN1, OTUB1, OXA1L, PACSIN2, PAG1, PALLD, PAX8, PCDHGC5, PCED1B, PCIF1, PCYOX1L, PCYT1A, PDGFC, PDK1, PEG3, PEX6, PGCKA1, PGM2, PHLDA1, PHTF2, PHYHIP, PIAS1, PICALM, PIEZO1, PIGH, PIGP, PIGR, PIM3, PITPNA, PLAGL1, PLEKHO2, PLOD1, PLS1, PLXDC2, PLXNA1, PM20D1, PMP22, PNMA8A, PNMA8B, PNPLA3, POGLUT2, POMC, PPFIBP2, PPP4R4, PPP6R2, PPT1, PRDM1, PRF1, PRKCB, PRND, PROB1, PRORP, PRPF8, PRR15, PRR18, PRR5L, PRSS36, PSEN1, PSMC3, PSMC3IP, PSMD3, PSMF1, PSORS1C1, PTCHD4, PTGER4, PTGR3, PTGS2, PTK2B, PTPN1, PTPRE, PUS1, RAB2A, RAB4A, RAD18, RAP1A, RAP2B, RAPGEF1, RARRES1, RARS1, RASA3, RASGEF1C, RASSF2, RASSF6, RBM47, RCSD1, RCVRN, RECQL5, REX1BD, RFC3, RFK, RFX8, RGCC, RGMA, RHBDF2, RHOB, RIC3, RIN2, RIN3, RIOK1, RNASE1, RNASET2, RNF144B, RNF146, RNF150, RNF187, RNF213, RNF24, RNLS, ROPN1B, RPA2, RPF2, RPGRIP1, RPH3AL, RPL13, RPL17, RPL26L1, RPL9, RPS16, RPS6KA1, RPTN, RRP12, RSPH4A, RSU1, RUFY1, RYBP, RYR1, S100A14, SACK1A, SAMD4A, SATB1, SAXO6, SCCPDH, SCFD2, SCIMP, SCLT1, SCN4A, SCRG1, SERBP1, SERPINA2, SERPINE1, SERPINF1, SETMAR, SF3B1, SFMBT2, SFT2D3, SFTPD, SFXN3, SH3GL3, SH3GLB2, SH3PXD2B, SH3RF2, SIDT2, SIGLEC10, SLC14A1, SLC19A1, SLC22A31, SLC22A5, SLC24A4, SLC25A33, SLC2A5, SLC36A3, SLC43A2, SLC46A3, SLC4A7, SLC66A1, SLC66A2, SLC7A13, SMAP1, SMCO1, SMIM20, SMIM26, SMIM3, SMU1, SMYD2, SMYD3, SNAI3, SNX20, SNX29, SNX8, SNX9, SOAT2, SOCS5, SORCS1, SPAG1, SPATA2L, SPATA31C2, SPG7, SPMIP3, SRC, SRGN, SRPK2, SSPN, SSTR2, SSX2IP, ST3GAL6, ST6GAL1, STAT4, STK32C, STRA8, SUFU, SULF2, SULT4A1, SUPT4H1, SUSD1, SV2B, SVEP1, SYCN, SYK, SYNJ2, TAB2, TACC3, TACR2, TAF1C, TAPT1, TARS1, TBC1D1, TBC1D14, TBC1D2B, TBC1D8, TCP11L1, TDG, TECR, TENT5C, TESC, TESMIN, TFCP2, TGFBI, THNSL2, THSD7A, THUMPD3, TIAM1, TM4SF1, TMC7, TMCC2, TMEM100, TMEM120A, TMEM163, TMEM215, TMEM229B, TMEM242, TMEM245, TMEM250, TMEM270, TMEM52B, TNFAIP8, TNFRSF21, TNFSF13B, TNS3, TP53INP2, TPCN2, TRAF3IP2, TRAK1, TREH, TREML2, TREML4, TRIM26, TRIM42, TRIM9, TRMT10B, TRMT11, TRPC6, TSPAN14, TTC7B, TUT7, TXK, TXNL4A, TYW2, UBA6, UBAP1, UBASH3B, UNC13D, UPK3B, UPP1, UQCC6, UVSSA, VANGL1, VASH1, VIPR1, VNN2, VPS28, WDFY4, WDR1, WDSUB1, WEE1, WNT11, WNT5B, XPO6, XRRA1, YBEY, ZBED11, ZBTB38, ZC3H12C, ZC3H4, ZC3H7A, ZDHHC14, ZDHHC22, ZFYVE28, ZNF200, ZNF215, ZNF276, ZNF33B, ZNF429, ZNF600, ZNF608, ZNF697, ZNF730, ZNF750, ZNF787, ZSCAN10
